Gene lists read by software from the paper's tables and supplementary files (Rummagene). Names were converted to human gene symbols, whatever the organism studied; row order is not kept.

Genes (34): ATAD2 AURKB CCNB1 CCNB2 CCT5 CDC20 CDC45 CDK1 CKAP5 CKS2 ELAVL1 ESPL1 FEN1 FOXM1 H2AZ1 KIF20A MAD2L1 MCM2 MCM7 MELK NCAPD2 NUP205 PCNA PRC1 RAD51AP1 RFC4 RNASEH2A RRM1 RRM2 TGIF2 TOP2A TRIP13 TTK UBE2C
Column: pnas.2309621121.sapp.pdf-2-TPX2

Genes (34): ACTL6A ASF1B AURKA CDC6 CDCA3 CDCA8 CEP55 CMAS CTPS1 DHCR7 DKC1 ECT2 EZH2 GPI H2AX HDGF KIF4A LSM4 MCM10 MTCH2 NCAPG2 NCAPH NDUFAB1 NEK2 NEMP1 NXT1 OIP5 PBK PTTG1 RAD21 SRSF2 UNG ZWILCH ZWINT
Column: pnas.2309621121.sapp.pdf-2-MSH6

Genes (34): AKT3 ANO10 ANTXR1 ATP6V0E1 ATXN1 B4GALT2 BASP1 BHLHE40 BLVRA CALU CAP1 CAST CAV1 CLIC4 CTSL CYB5R3 ELOVL1 EMP3 FKBP14 FN1 FST GNA12 GOLT1B HECTD3 HEG1 HOMER3 IGFBP3 IL6ST ITCH LEPROT LGALS1 LIMA1 P3H1 P3H2
Column: pnas.2309621121.sapp.pdf-2-AHCYL1

Genes (34): EMC3 MED8 MMP2 MOK MUL1 MYO10 NAGK NR1D2 NRIP3 P4HA2 PKIG PLOD2 PMP22 POFUT2 POMGNT1 PRKAR2A RHOC RRAGC SEC22B SERPINB8 SPAG9 SQSTM1 TIMP2 TRIM16 TRIO TUBB2A VEGFC VIM WASL YIPF5 YKT6 ZBTB38 ZCCHC24 ZMPSTE24
Column: pnas.2309621121.sapp.pdf-2-LPP

Genes (6): ANGPT1 CFAP43 PIP5KL1 RAB15 SCNN1G WFDC2
Column: pnas.2309621121.sapp.pdf-6-Unnamed_3

Genes (5): CSRNP1 HELZ2 IL20RA TAGLN TERF2
Column: pnas.2309621121.sapp.pdf-6-Unnamed_4

Genes (5): GJB6 PRODH2 SLC34A2 WFDC2 ZNF492
Column: pnas.2309621121.sapp.pdf-6-Unnamed_6

Paper: PMC11032477
